Paper: PMC4555851
Source: Rummagene, which extracts columns of genes from supplementary tables. Genes are given as human symbols even where the study used another organism, and not in the table's order.

Column: rsos150143.nxml--gene_symbol
Caption: occurring in 23 genes commonly seen in cancer was used to interrogate the dataset (**table 1**)  Twenty-three genes commonly mutated in cancerABL1AKT1AKT2ALKBRAFCDK4EGFRERBB2FGFR1FGFR3FLT3HRASIDH1IDH2JAK2KITKRASMETNRASPDGFRaPIK3CARET
Genes (21): KRAS, EGFR, BRAF, IDH2, AKT2, CDK4, FGFR3, ERBB2, ALK, HRAS, PIK3CA, ABL1, NRAS, FLT3, RET, FGFR1, AKT1, JAK2, MET, KIT, IDH1
